Paper: PMC13726426
Source: Rummagene, which extracts columns of genes from supplementary tables. Genes are given as human symbols even where the study used another organism, and not in the table's order.

Column: jciinsight-11-197348-s154.xlsx-Suppl_Fig_2B-Gene_ID
Genes (37): C3AR1 C5AR1 CADM1 CCR2 CD101 CD14 CD164 CD180 CD1A CD1C CD200 CD200R1 CD226 CD36 CD52 CD74 CD80 CLEC10A CLEC9A FCER1A FCGR3A FCRL6 FOLR3 HAVCR2 HLA-DQA1 HLA-DQB1 IFNG ITGB7 LILRB2 LYZ MERTK S100A8 S100A9 STAT1 TLR10 TNF XCR1
